Source: Rummagene, which extracts columns of genes from supplementary tables. Genes are given as human symbols even where the study used another organism, and not in the table's order.

Genes (5): TSHR, SLIT3, RBFOX1, CDH13, ESRRB
Column: JBS-32-1124568.nxml--Gene
Caption: six SNPs which were replicated in at least 1 female and 1 male subgroup (**Table 2**)  Summary of most significant SNPs identified by GWAS in different cohorts of athletesTSHRNFIA-AS2ESRRBCDH13SLIT3RBFOX1

Paper: PMC4314597
